Paper: PMC3654886
Gene lists read by software from the paper's tables and supplementary files (Rummagene). Names were converted to human gene symbols, whatever the organism studied; row order is not kept.

Column: 1755-8794-6-S2-S8-S3.txt--Gene_Name
Caption: genes were mapped to T1Dbase database from 21000 genes of NOD mouse genome, and **3**  Additional file 3the genes are regulated by the second DNB in next time point of the DNB appearance. "Gene_Name" represents the gene symbol. "Gene_ID" means Entrez Gene ID. "T1D_Publication" indicates the number of T1D-specific publications associated with the gene. "In_Beta_Cell_or_Islets" indicates that the gene is expressed in beta cells/islets. "In_Mouse_Genetic_Region" indicates that the gene was found in a mouse linkage region  Click here for file
Genes (1293): AASS, ABHD17A, ABHD8, ACIN1, ACOT7, ACRBP, ACY1, ACYP1, ADAM28, ADAM8, ADAMDEC1, ADCK1, ADD1, ADK, ADO, AGGF1, AGPAT5, AHRR, AHSA1, AHSP, AIF1, AK2, AKAP8, AKR1B1, AKR1B10, AKR7A2, ALAD, ALKBH7, ALS2CL, AMDHD1, AMFR, AMPD2, AMY1A, ANAPC13, ANAPC4, ANKRD16, ANKRD23, ANKRD34A, ANKRD9, ANXA5, AP2S1, AP3M2, APEH, APIP, APOO, AQP11, AQP12A, AQP8, ARF3, ARGLU1, ARHGAP15, ARHGAP25, ARHGAP35, ARID2, ARID4A, ARL1, ARL10, ARMC6, ARPC4, ARRB2, ARRDC4, ASB11, ASNS, ATCAY, ATP11B, ATP23, ATP2A3, ATP5F1B, ATP5F1D, ATP5F1E, ATP5MC1, ATP5ME, ATP5MJ, ATP5MK, ATP5PD, ATP5PF, ATP5PO, ATP6AP2, ATP6V1G2, ATPSCKMT, ATXN2L, ATXN7, AUNIP, AURKAIP1, B4GALT1, BABAM1, BACC1, BANF2, BANK1, BCAP31, BCL2L15, BCL3, BCS1L, BEST2, BHLHE40, BICD2, BIRC2, BLNK, BLOC1S4, BLTP3B, BLVRB, BOLA3, BPHL, BPNT1, BRAT1, BRIX1, BRK1, BROX, BST2, BTBD2, BTD, BTK, BUB1, BYSL, C12orf56, C12orf57, C15orf40, C1QTNF12, C1RL, C4A, C5orf34, C5orf47, CAB39, CACNA1S, CACNB1, CACYBP, CAD, CALM3, CAP1, CAPN7, CARHSP1, CARNMT1, CASP6, CBLN4, CBR1, CBY1, CC2D1B, CCDC106, CCDC12, CCDC167, CCDC78, CCDC91, CCL18, CCNB1IP1, CCR6, CCR7, CD274, CD320, CD38, CD3G, CD48, CD52, CD6, CDC50A, CDCA7, CDIPT, CDK12, CDKL1, CDKN2C, CDT1, CDYL, CEBPG, CEL, CELA2A, CELA3B, CELF1, CENPQ, CENPV, CEP295, CEP63, CEPT1, CERS4, CERS5, CFDP1, CHAC1, CHCHD1, CHCHD6, CHD8, CHURC1, CIAO2A, CIAO2B, CIAO3, CIB1, CIBAR1, CIMIP5, CISD1, CLASRP, CLDN10, CLEC3B, CLIC1, CLPTM1L, CMTM8, CNGA1, CNNM1, CNOT2, CNOT6, CNP, CNPY2, COA3, COA6, COG3, COMMD5, COMT, COMTD1, COPE, COPS9, COPZ1, COQ2, CORO1B, CORO2B, COX14, COX18, COX19, COX5B, COX6B1, COX6B2, COX7A2, COX7B, COX7B2, COX7C, COXFA4, CPA2, CPB1, CPD, CPLANE2, CPNE2, CPSF6, CREG2, CRISPLD1, CRK, CRY2, CRYBG3, CRYL1, CST3, CST9, CTCF, CTNNA1, CTNNA3, CTNNBIP1, CTNS, CTPS2, CTRL, CTSL, CUL3, CUL4B, CWC22, CYB561D1, CYB561D2, CYB5A, CYB5B, CYC1, CYP17A1, CYP1B1, CYREN, CZIB, DAD1, DAGLA, DAND5, DAP, DAPK1, DAPK2, DBI, DBX1, DCAF13, DCPS, DCTN1, DCTN3, DCTPP1, DCUN1D3, DDIT4L, DDOST, DDX11, DDX39A, DDX3X, DDX42, DDX47, DDX50, DEF8, DEFA3, DENND3, DERL1, DERL3, DESI2, DHCR24, DHPS, DHRS1, DHRS7C, DHX36, DIABLO, DICER1, DIP2B, DIS3, DLD, DMAC1, DMBT1, DMTN, DNAJA2, DNAJB1, DNAJB11, DNAJC1, DNAJC12, DNAJC15, DNASE2, DNER, DNLZ, DNPH1, DNTTIP2, DOCK2, DOHH, DOK2, DOLPP1, DPCD, DPM3, DPY30, DRC1, DSPP, DTNBP1, DTX1, DTYMK, DUSP14, DUSP6, DUSP8, DYNLL1, DYNLRB1, DYRK1A, E4F1, EBP, ECI1, EDC3, EDEM2, EEF1AKMT1, EEF1E1, EEIG2, EGR1, EHD1, EHMT2, EIF1AX, EIF1B, EIF2A, EIF2AK3, EIF3E, EIF3G, EIF5, ELF1, ELK3, ELOF1, EMC1, EMC10, EMC9, EMD, EMG1, EML3, ENPP1, ENPP2, EOGT, EPC2, EPN2, EPOR, ERBIN, ERF, ESD, ESM1, EVA1C, EXOC5, EXOC8, EYA3, FAHD1, FAM174C, FAM184A, FAM216B, FAM32A, FAM76B, FAM78B, FANK1, FARSA, FBXO2, FBXO21, FBXO33, FBXO38, FCHSD1, FEN1, FGL1, FHDC1, FHOD1, FIBP, FKBP2, FLI1, FLII, FMN2, FNDC10, FOXB1, FRAS1, FRMD4B, FRYL, FSAF1, FTHL17, FUBP3, FUOM, FUT7, FXN, FYCO1, GABPA, GABRE, GADD45B, GADD45GIP1, GAL, GALNT15, GALNT16, GAMT, GAR1, GART, GATD3, GBF1, GCA, GCDH, GCFC2, GCHFR, GDI2, GEM, GFER, GGH, GINS1, GINS4, GKAP1, GLMN, GLMP, GLRX3, GLRX5, GMPPB, GMPS, GNG11, GNG2, GNL2, GOLPH3, GP2, GP6, GP9, GPATCH4, GPR87, GPRC5D, GPX1, GRAMD1A, GRAMD1B, GRAMD4, GRHPR, GRSF1, GRWD1, GSTM2, GSTM5, GSTP1, GSX2, GTF3C1, GTF3C6, GUK1, GXYLT1, GZMA, GZMM, H2AC1, H2AC13, H2AC15, H2AC16, H2AC18, H2AC20, H2AC4, H2AZ2, H2BC1, H2BC12, H2BC14, H2BC26, H3-3A, H4C1, H4C4, H4C6, H4C9, H6PD, HAGHL, HAO1, HAUS1, HBA1, HBQ1, HDAC11, HDAC7, HDHD2, HDHD3, HEATR5A, HEBP1, HGF, HIGD2A, HIKESHI, HINT3, HLA-DMB, HMG20A, HMOX1, HMOX2, HNRNPA1, HNRNPA3, HNRNPAB, HNRNPD, HNRNPL, HNRNPU, HOXA10, HOXB1, HRAS, HS3ST1, HSBP1, HSPA9, HSPE1, HSPH1, HTR1A, HTT, IAH1, ICAM5, ICE1, ICE2, ICOS, IDNK, IER3IP1, IFI30, IFNGR1, IFT140, IFT22, IFT27, IL21, IL25, IL27RA, IMMP1L, INCA1, INIP, IP6K2, IPMK, IRAK1, IRF2, IRF4, IRX5, ISCA2, ITGAL, ITGB2, ITIH3, IVD, JAK2, JMJD7, JMJD8, KATNBL1, KCTD12, KCTD2, KDELR2, KDM3B, KHDC4, KIAA0040, KIAA1328, KIN, KLHDC9, KLHL5, KNL1, KPNA1, KRAS, KRTAP4-6, KRTCAP2, KTI12, KTN1, LAGE3, LAMTOR2, LAMTOR3, LANCL1, LARP1B, LCE1D, LCMT1, LDAH, LDHA, LEF1, LEMD2, LEP, LGALS1, LIAT1, LINGO4, LMF1, LMNB1, LRAT, LRP5, LRPAP1, LRRC20, LRRC40, LRRC58, LRRC8D, LRRCC1, LSM10, LSM14B, LSM3, LSM4, LSM7, LST1, LUC7L2, LY75, M1AP, MACROD1, MAFB, MAGEB16, MAGT1, MANF, MAP2K2, MAP3K5, MAPK10, MARCHF7, MARCHF8, MATR3, MAVS, MBOAT2, MCFD2, MCM6, MCMBP, MCOLN1, MCRIP2, MDM2, MDN1, MED11, MED21, MED28, MED31, MEF2A, MEIG1, MEMO1, MEOX1, METTL13, METTL26, METTL3, MFN1, MFNG, MFSD11, MGMT, MGST3, MIB1, MICAL1, MIEN1, MIF4GD, MIPEP, MKKS, MKRN3, MLST8, MPC2, MPND, MRPL10, MRPL12, MRPL14, MRPL20, MRPL21, MRPL22, MRPL23, MRPL3, MRPL33, MRPL34, MRPL35, MRPL36, MRPL39, MRPL40, MRPL42, MRPL43, MRPL48, MRPL49, MRPL51, MRPL53, MRPL54, MRPL58, MRPS12, MRPS16, MRPS18C, MRPS21, MRPS24, MRPS28, MRPS33, MRPS7, MT1A, MT2A, MTFP1, MTFR2, MTLN, MTMR10, MTMR12, MTTP, MVB12A, MYDGF, MYL6, MYLK4, MYO1C, MYO5A, MZT1, N4BP2L1, NAA10, NAA25, NAA30, NAA38, NAB1, NAGK, NAP1L1, NAPRT, NAXE, NBEAL2, NCAPH2, NCEH1, NCF4, NDUFA1, NDUFA10, NDUFA11, NDUFA12, NDUFA13, NDUFA2, NDUFA5, NDUFA9, NDUFAB1, NDUFAF3, NDUFB10, NDUFB11, NDUFB3, NDUFB4, NDUFB5, NDUFB6, NDUFB7, NDUFB9, NDUFC2, NDUFS6, NDUFS7, NDUFV1, NEDD8, NEK4, NEK9, NENF, NEU1, NEU2, NFKBIL1, NFX1, NHEJ1, NHP2, NIPA1, NIPBL, NIPSNAP1, NKG7, NMB, NME1, NME2, NME3, NOD1, NOM1, NOP16, NOP2, NPHP3, NPM1, NPM3, NPY1R, NPY5R, NR1H3, NSFL1C, NSMAF, NSMCE1, NSUN3, NT5C, NTNG1, NUB1, NUCB1, NUCLEOLIN, NUDC, NUDT11, NUDT5, NUP133, NUP88, NUSAP1, NXPE2, NXT1, OAZ1, OFD1, OGFRL1, OOSP1, OR10A5, OR10D3, OR10V1, OR10Z1, OR2L8, OR51S1, OR56B4, OR5AR1, OR6K6, OR7C1, OSBPL11, OSBPL2, OTOP1, OVCA2, P4HB, PARK7, PARP4, PARPBP, PAXBP1, PBDC1, PBLD, PCBD1, PCBD2, PCBP2, PCDHB6, PCLAF, PCMTD1, PDCD2L, PDCD4, PDCD7, PDE6G, PDHB, PDHX, PDIA6, PDRG1, PDZK1, PECR, PES1, PEX6, PF4, PFDN6, PFKFB4, PHEX, PHF20, PHF21A, PHF5A, PHF6, PHGDH, PHLDA2, PHLPP1, PI4K2A, PIGF, PIGQ, PILRA, PINK1, PITPNC1, PITPNM1, PKD1L2, PLEKHO1, PLIN2, PNKD, PNLIP, PNN, PNPO, PODN, POLD4, POLR1C, POLR1G, POLR2C, POLR2D, POLR2F, POLR2G, POLR2J, POLR2L, POLR3K, POMP, POP5, PPA1, PPDPF, PPFIBP1, PPFIBP2, PPIB, PPIE, PPIH, PPIL3, PPP1CA, PPP1R35, PPP1R3D, PPP3CA, PPP4C, PRDX2, PRM2, PRMT5, PROSER1, PRPS2, PRR18, PSMA1, PSMA5, PSMB3, PSMB5, PSMB6, PSMB9, PSMC5, PSMC6, PSMD11, PSMD3, PSMD5, PSME3, PSMG3, PSPC1, PSPH, PSTK, PTBP3, PTCRA, PTEN, PTGES3, PTK2B, PTMS, PTP4A2, PTPRA, PTRH1, PTTG1, PWP2, PYCARD, PYCR3, QDPR, QKI, R3HDM2, R3HDM4, RAB26, RAB27B, RAB5A, RAB5IF, RAB7B, RAD1, RAD17, RAD21, RALGAPA1, RALGDS, RALY, RAN, RANBP2, RANBP9, RANGRF, RAP1B, RAP2B, RAP2C, RAPGEF4, RASGRP4, RASSF2, RAVER2, RBBP7, RBKS, RBM34, RBM39, RBP1, RBX1, RDH14, RDH5, RDM1, REG1A, RER1, REV1, REX1BD, REXO2, RFC4, RGS1, RGS10, RHOA, RIDA, RIOK2, RIPOR2, RIT1, RMDN3, RNASE1, RNASEH2C, RNF13, RNF182, RNF44, RNF5, RNF7, ROMO1, RPA3, RPL11, RPL14, RPL22, RPL27A, RPL35, RPL36AL, RPL41, RPP25L, RPP38, RPS16, RPS19BP1, RPS25, RPS27L, RPSA, RRP7A, RSRC2, RUFY1, RUSF1, RWDD1, RYR1, S100A10, S100A13, SACK1D, SAMD8, SAMTOR, SAP130, SARNP, SCARB2, SDF2L1, SDHAF2, SDHAF4, SDHC, SDSL, SEC11C, SEC14L4, SEC16A, SEC23B, SEC23IP, SEC24A, SEC24B, SEC31A, SEC61B, SELENOF, SELENOH, SELENOK, SELENOM, SELENOW, SEMA7A, SERF2, SERINC5, SERP1, SERPIND1, SERPINI2, SETD4, SETD5, SETD7, SETX, SF3A2, SF3B1, SFR1, SFT2D3, SGK1, SGO2, SGPP1, SH2D4A, SHLD1, SHTN1, SIGLEC5, SIPA1, SKI, SLAIN1, SLC10A3, SLC12A5, SLC17A3, SLC22A12, SLC22A23, SLC25A15, SLC25A22, SLC25A38, SLC25A4, SLC25A40, SLC26A1, SLC26A11, SLC35B2, SLC36A1, SLC37A1, SLC39A11, SLC39A2, SLC39A6, SLC45A3, SLC4A7, SLC6A16, SLC6A9, SLC71A1, SLC71A2, SLC7A7, SLCO2B1, SLK, SMAD4, SMC6, SMCHD1, SMDT1, SMIM11, SMIM14, SMNDC1, SMPD4, SNAP23, SNAPC5, SNRNP27, SNRPD2, SNRPG, SNU13, SNX3, SOCS6, SORL1, SOS2, SOWAHA, SPATA13, SPC24, SPC25, SPCS1, SPCS2, SPCS3, SPEG, SPNS3, SPRR2B, SPRR2F, SPTBN4, SREK1, SRGN, SRP19, SRP68, SRRM1, SRSF10, SRSF2, SS18L2, SSR4, SSTR1, SSU72, ST8SIA4, STAG2, STAT4, STAT5A, STC2, STEEP1, STIMATE, STK4, STOML1, STOML2, STT3B, SUDS3, SUGP2, SUMO1, SUPT5H, SURF4, SUZ12, SYCE2, SYNCRIP, SYNE4, TAF12, TAF8, TAMM41, TAP2, TAS1R3, TAS2R4, TBC1D10B, TBC1D24, TBCB, TBK1, TCF12, TCF23, TDRD1, TEAD2, TECTB, TESC, TEX264, TFAP4, TFF2, THAP3, THOC6, THOC7, THUMPD1, THUMPD2, THYN1, TIA1, TIAL1, TIGD2, TIGD4, TIMM10, TIMM13, TIMM8B, TK1, TLK1, TLR6, TLX3, TM4SF1, TM7SF2, TM9SF3, TMA7, TMED2, TMED5, TMED6, TMED9, TMEM126A, TMEM140, TMEM147, TMEM165, TMEM184A, TMEM191C, TMEM223, TMEM256, TMEM40, TMEM59, TMEM87A, TMEM88, TMEM97, TMEM98, TMLHE, TNFAIP6, TNIP2, TNNI2, TNRC6A, TNRC6C, TOMM22, TOMM5, TOMM6, TOMM7, TOP2B, TOPBP1, TP53INP1, TPGS2, TRA2B, TRAF3IP3, TRAPPC1, TRAPPC5, TRIAP1, TRIM23, TRIM42, TRIOBP, TRIR, TRPM7, TSEN34, TSEN54, TSPAN31, TSPAN6, TTC3, TTYH3, TUBA1B, TUBA4A, TUSC2, TUT1, TUT7, TWSG1, TXN2, TXNIP, TXNL4A, TXNRD2, TYK2, TYR, TYW5, UBA52, UBASH3B, UBE2D2, UBE2E2, UBE2L6, UBE3A, UBFD1, UBL4A, UBR2, UBR4, UCK2, UGCG, UPK3A, UQCC2, UQCC6, UQCR10, UQCR11, UQCRC1, UQCRH, URI1, UROS, USP10, USP19, USP28, USP29, USP3, UTP3, VAMP5, VARS1, VCAM1, VDAC3, VKORC1, VPS26A, VPS28, VPS33A, VPS54, VTI1B, WBP1, WDR11, WDR18, WDR3, WDR46, WDR55, YIF1A, YIF1B, ZBTB25, ZBTB35, ZBTB4, ZC3H11A, ZC3H12D, ZC3H7A, ZCRB1, ZDHHC13, ZDHHC17, ZDHHC20, ZFAND1, ZFAT, ZFP36L1, ZFPM1, ZFYVE28, ZKSCAN3, ZMYM1, ZMYND11, ZNF12, ZNF274, ZNF275, ZNF286A, ZNF32, ZNF326, ZNF341, ZNF483, ZNF655, ZNF688, ZNF692, ZNF740, ZNF827, ZNF841, ZSWIM2, ZW10, ZZZ3

Column: 1755-8794-6-S2-S8-S2.txt--Gene_Name
Caption: T1D related genes were identified based on publication literature by T1Dbase website (http://www.t1dbase.org/). Finally, **2**  Additional file 2the genes are regulated by the first DNB in next time point of the DNB appearance. "Gene_Name" represents the gene symbol. "Gene_ID" means Entrez Gene ID. "T1D_Publication" indicates the number of T1D-specific publications associated with the gene. "In_Beta_Cell_or_Islets" indicates that the gene is expressed in beta cells/islets. "In_Mouse_Genetic_Region" indicates that the gene was found in a mouse linkage region  Click here for file
Genes (907): A1CF, AAMP, AASDHPPT, AATF, ABCA2, ABCG4, ACAA1, ACADM, ACAT1, ACP3, ACR, ACSM2A, ACTR1B, ACVRL1, ADCY5, ADCY7, ADGRB1, ADGRF1, ADH7, ADK, ADNP, ADORA1, AFG2A, AFG3L2, AFTPH, AGGF1, AGPAT1, AGT, AGXT2, AKAP8L, AKNA, AKR1E2, ALCAM, ALDH16A1, ALDH1L2, ALDH6A1, ALDH7A1, ALG1, AMBP, AMBRA1, ANAPC13, ANAPC16, ANG, ANGPTL4, ANK3, ANKHD1, ANKLE2, ANKRD26, ANKRD45, ANKRD49, ANKRD7, ANKS3, ANPEP, ANTKMT, ANTXR1, ANXA11, AP2B1, AP3S1, APIP, APOE, APOO, AQP7, ARFGEF3, ARFIP2, ARGLU1, ARHGEF26, ARHGEF9, ARID5B, ARL1, ARL6IP5, ARMC2, ARMC7, ARPC1B, ARPC3, ASB11, ASH2L, ASNSD1, ASZ1, ATF4, ATF5, ATG101, ATP5PF, ATP6V0B, ATP6V1D, ATP6V1E1, AUH, AURKAIP1, AZGP1, B2M, B3GNT2, B4GALNT2, B4GALNT3, B4GALT7, BARD1, BCAS1, BCL2L13, BET1, BMP7, BOLA1, BOLA2, BRICD5, BRWD1, BSPRY, BTBD2, BTD, BTG2, BUB3, BUD23, C17orf58, C19orf53, C1orf94, C3orf38, CALM3, CAMK1G, CAPZA3, CARS2, CASP8, CAVIN2, CBLN2, CBLN4, CBX4, CBX6, CCBE1, CCDC137, CCDC198, CCDC57, CCDC61, CCDC71, CCKAR, CCL19, CCL25, CCM2, CD27, CD302, CD3E, CD79B, CD82, CDH10, CDH23, CDK2AP1, CECR2, CES5A, CFAP97, CGGBP1, CGREF1, CHCHD10, CHCHD3, CHD6, CHERP, CHRDL2, CHRNA6, CHTOP, CKLF, CLCA2, CLCA4, CLCN2, CLDN10, CLDN15, CLDN4, CLIC4, CLK2, CLPTM1, CLPTM1L, CLXN, CMTM5, CMTM8, CNNM3, CNOT6, COA6, COMMD3, COPS2, CORO2A, COX15, COX18, COX5B, COX6B1, COX7A2, COX7B, COX7C, CP, CPB1, CPT2, CRB3, CRCP, CRLF1, CRLS1, CRTC2, CSE1L, CSTL1, CTBP1, CUTA, CWC27, CXADR, CYB561A3, CYP27A1, CYRIA, DAD1, DAGLB, DAZL, DBI, DCAF11, DCDC2, DDB1, DDIT3, DDT, DDX1, DDX20, DDX5, DDX56, DENND1C, DEPTOR, DESI1, DFFB, DGKA, DIXDC1, DMAC2L, DMTF1, DNAH1, DNAH17, DNAJC12, DNAJC15, DNAJC3, DNALI1, DRC11, DVL1, ECHDC2, ECHDC3, EDARADD, EEIG1, EEIG2, EFEMP1, EIF4H, EIF5, ELAC2, ELF1, ELN, ELOC, ELOVL2, EMC10, EMC9, EML3, EMX2, ENTPD3, EREG, ESD, ETFB, ETFRF1, ETNK2, EVL, F2, FAAH, FABP4, FAM110C, FAM20B, FAM216A, FAM217B, FAM219A, FAM53C, FASTKD5, FBL, FBLN2, FBXL15, FBXL18, FBXL19, FBXL8, FCER1A, FCHSD1, FDX1, FES, FGF12, FGFR3, FGL1, FHL1, FIZ1, FKBP11, FMNL1, FMR1NB, FNIP2, FOXK2, FOXQ1, FRA10AC1, FRMD8, FTO, FUNDC1, FUOM, FXR2, GAB3, GALE, GALK2, GALNT12, GALNT3, GAMT, GATA1, GATM, GBA2, GBP4, GC, GCAT, GCDH, GHR, GIGYF1, GIP, GK, GKN1, GLO1, GLS2, GLTPD2, GLUD1, GLUL, GMIP, GNL3L, GORAB, GPC3, GPN2, GPR135, GPR142, GPR152, GRAP2, GRB7, GRHPR, GRM7, GRTP1, GSN, GSTK1, GSTP1, GTPBP8, H1-0, H1-5, H2AC4, H2BC14, H2BC26, HACD1, HAGH, HAP1, HAUS1, HAVCR1, HDAC1, HDAC9, HEATR3, HELB, HEXA, HIBCH, HIF3A, HMGN5, HMGXB3, HNRNPA1, HNRNPF, HOATZ, HOOK1, HOXA4, HPS5, HRG, HS2ST1, HSD17B10, HSD17B7, HSD3B2, HSF2, HSH2D, HSPB7, HTATSF1, HYAL2, ICAM1, ICE1, IDNK, IER5, IFI27L1, IFI30, IFT20, IFT46, IFTAP, IGF2, IGFL3, IK, IKZF1, IL17RA, IL4, INO80E, INPP5A, INSC, IPO13, IRAK2, IRF6, IRGQ, ITGAL, ITK, ITSN2, IZUMO3, JTB, KAT6B, KCNA2, KCNE4, KCNJ16, KCNK6, KCP, KCTD6, KIF21A, KLB, KLHDC2, KLK1, KLK8, KRT18, KRT8, KRTCAP2, KYNU, L3HYPDH, LAMTOR1, LAMTOR5, LAP3, LAYN, LEAP2, LEO1, LHX4, LIN28A, LMF1, LRMDA, LRRC43, LRRC4B, LRRC8C, LRRFIP1, LRRK1, LSM4, LTA, LTA4H, LTAP1, LTB, LTBP2, LYPD6, MACC1, MADD, MAGI1, MAGT1, MAL2, MALSU1, MAN1C1, MANF, MAP3K11, MAP3K5, MAPK8IP1, MAPKAPK3, MAPT, MARK3, MBD3, MBD4, MBNL1, MBOAT1, MBOAT7, MCEE, MED25, MED26, MEOX1, METTL26, METTL5, MFSD2B, MGRN1, MIA, MIPOL1, MIX23, MLLT11, MMACHC, MMP14, MMP15, MMUT, MOCS2, MORN4, MPC1, MPHOSPH10, MPRIP, MPZL2, MRAP, MRPL17, MRPL21, MRPL52, MRPL55, MRPL58, MRPL9, MRPS24, MRPS27, MRPS33, MRPS34, MSI1, MT2A, MTRES1, MVB12A, MYD88, N4BP3, NAGPA, NDUFA1, NDUFA13, NDUFA6, NDUFB10, NDUFB9, NDUFC1, NDUFS3, NDUFS8, NECTIN1, NEFM, NFASC, NFATC4, NFKB1, NHLH1, NINJ1, NOL11, NOL4L, NOMO1, NR5A1, NRAS, NRF1, NRROS, NSFL1C, NT5DC1, NTNG1, NUDCD2, NUDT4, NUP88, ODAD4, ODR4, OGDH, OR3A1, OR51S1, ORAI1, ORAI2, OSBPL1A, OSBPL5, OTUD3, P2RX7, P2RY13, PACSIN3, PAF1, PAGR1, PAICS, PANK1, PANK2, PAPSS1, PARK7, PARP1, PARP10, PARS2, PAXBP1, PBX4, PBXIP1, PCBD1, PCDH1, PCK1, PCNX3, PCSK6, PCSK7, PCYT2, PDCD5, PDE12, PDE3B, PDE4B, PDE7A, PDGFB, PDZD4, PEBP4, PECR, PENK, PEX11A, PEX26, PEX39, PGAP4, PGRMC1, PGS1, PHRF1, PIK3C2G, PIK3C3, PKHD1, PLEKHG2, PLIN5, PLPPR1, PLTP, PLXDC2, PMPCB, PNPLA8, POLD4, POLR2C, POLR2I, POLR2K, POLR3B, POLR3E, POMT1, POT1, POU3F4, POU6F2, PPA1, PPDPF, PPIB, PPM1M, PPOX, PPP1R16A, PPP2CB, PPP2R2A, PPP4R3A, PRELID2, PRIMA1, PRKD2, PRMT6, PROK1, PRPF40A, PRSS23, PRSS3, PSAT1, PSENEN, PSMA7, PSMD6, PTCD2, PTGDS, PTOV1, PTPN12, PTPRD, PTPRJ, PTPRO, PUM1, PXMP4, PYY, QTGAL, RAB21, RAB25, RAB33B, RAB35, RAB3IL1, RAB5IF, RAF1, RALGDS, RANBP2, RANBP3L, RASGRP1, RBP7, RBPJL, RCAN1, RECQL5, REEP5, REEP6, REG1A, REG3G, REP15, RFPL4A, RFTN2, RGCC, RGS3, RHCG, RHEBL1, RHOU, RIPK1, RLIG1, RNASE1, RNASE4, RNASEH2C, RNASEK, RNF113A, RNF128, RNF135, RNF141, RNF20, RNPS1, RP1L1, RPL10A, RPL22, RPL24, RPL3, RPL36AL, RPS17, RPS6KB1, RRBP1, RSRC1, RTRAF, RUSF1, SAE1, SALL4, SAR1B, SARS2, SART3, SBSN, SCARB1, SCD, SCN2B, SCN3B, SCNN1A, SCPEP1, SDC2, SDHD, SEC11C, SEC14L4, SEC24D, SEC31B, SELENBP1, SELENOF, SEMG1, SERF1A, SERINC2, SERP1, SERPINA4, SERPINB1, SERPINI1, SF3A3, SFI1, SFN, SGSM3, SH2B1, SH3BGRL3, SH3PXD2A, SH3PXD2B, SHARPIN, SHB, SHTN1, SIDT1, SIL1, SKA3, SLC10A4, SLC10A6, SLC12A4, SLC12A8, SLC22A9, SLC25A11, SLC25A17, SLC25A39, SLC25A46, SLC29A2, SLC2A1, SLC35B1, SLC35B3, SLC35H1, SLC39A7, SLC47A1, SLC6A8, SLFN12L, SLX1B, SMARCB1, SMARCC1, SMARCD1, SMCO2, SMIM13, SMPD2, SMPD4, SMYD5, SNUPN, SNX8, SOD2, SPARCL1, SPATA3, SPCS1, SPCS2, SPINT2, SPIRE2, SPRY1, SPTSSA, SQOR, SRF, SRXN1, SS18L2, SSBP1, SSH1, SSR3, SSR4, ST8SIA4, STAG1, STAG2, STARD8, STAT5B, STK24, STK39, STRA8, STRN4, STS, STUB1, STXBP3, STXBP4, STYK1, SULT1B1, SUPT20H, SVEP1, SVIP, SYCE1, SYMPK, SYN1, SYNE4, SYNJ2BP, TAF10, TAF13, TBC1D10C, TBC1D20, TCEAL9, TCF12, TCF3, TCF4, TCIM, TDRP, TEAD1, TECPR1, TEDC1, TEKT4, TFAM, TFF2, TGIF1, TGIF2LX, TH, THAP7, THOC7, TIMM17B, TIMM29, TIMM50, TINAG, TIPE1, TKTL2, TLE6, TM4SF4, TM4SF5, TM9SF1, TMED10, TMEFF2, TMEM109, TMEM115, TMEM126A, TMEM147, TMEM237, TMEM256, TMEM267, TMEM97, TMPRSS6, TMT1A, TNFRSF25, TNFSF8, TNS3, TOMM34, TOP3B, TP53INP2, TPM3, TPP2, TRAF5, TRAF7, TRIM16, TRIM28, TRIM35, TRIOBP, TSEN34, TSPAN13, TSPYL2, TSR3, TTLL9, TUBGCP4, TWF2, TXNDC8, TYMP, TYW1, UBE2I, UBE2U, UBE4A, UBL4A, UBN2, UCHL5, UFM1, UFSP2, UGT3A2, UHRF2, UQCR10, UQCRB, UQCRFS1, USHBP1, USP1, USP19, USP32, USP48, USP8, UTF1, UTP11, UTP3, VAMP8, VANGL1, VBP1, VCP, VLDLR, VPS13A, VPS26A, VSIR, VSTM2A, WARS1, WASF2, WDR5, WDR82, WDSUB1, WFDC3, WIPF1, YEATS2, YIF1B, YIPF2, YLPM1, ZBTB45, ZC2HC1A, ZCCHC10, ZCCHC14, ZDHHC5, ZFP36, ZFYVE16, ZFYVE19, ZGPAT, ZIC5, ZMYND12, ZMYND8, ZNF219, ZNF24, ZNF384, ZNF462, ZNF579, ZNF592, ZNF608, ZSWIM8, ZYX

Column: 1755-8794-6-S2-S8-S4.txt--Gene_Name
Caption: In the regulated genes by the first DNB, we found that **4**  Additional file 4the genes linked the two DNBs. "Gene_Name" represents the gene symbol. "Gene_ID" means Entrez Gene ID. "T1D_Publication" indicates the number of T1D-specific publications associated with the gene. "In_Beta_Cell_or_Islets" indicates that the gene is expressed in beta cells/islets. "In_Mouse_Genetic_Region" indicates that the gene was found in a mouse linkage region  Click here for file
Genes (101): ACAA1, ACTR1B, AKNA, ALG1, ANGPTL4, ANKLE2, ANKRD45, ATF4, AUH, B3GNT2, BCL2L13, BOLA2, BTBD2, BTD, C19orf53, CECR2, CFAP97, CLK2, COX7C, CUTA, CWC27, CYB561A3, DAGLB, DDB1, DDX56, EMC10, ESD, EVL, FAM217B, FBXL15, GSTK1, H1-0, HAP1, HMGXB3, HNRNPF, HSD17B10, HSH2D, IFT20, IK, INO80E, IPO13, KCNK6, LEO1, LRRC8C, LTAP1, MAGI1, MANF, MBNL1, MMP14, MOCS2, MRPS34, NDUFA1, NDUFA6, NDUFC1, NDUFS3, NOMO1, NRF1, PCSK6, PDGFB, POLR2C, POU6F2, PPM1M, PPP1R16A, PRPF40A, PSENEN, PSMD6, PTCD2, PTPRD, PXMP4, RAB21, RAB33B, RAB3IL1, RGS3, RHEBL1, RPS17, SALL4, SART3, SCPEP1, SELENOF, SH2B1, SHTN1, SLC25A46, SLFN12L, SMPD4, SOD2, SSBP1, SSR3, STAG2, STARD8, STK39, SYCE1, TCF3, TECPR1, TIPE1, TMEM147, TMT1A, TOMM34, TRIOBP, TSEN34, TYW1, ZNF579

Column: 1755-8794-6-S2-S8-S1.xls-Gene_annotations_for_DNB_1-ID
Caption: score was calculated based on the expression data in this time point by formula (**1**)  Additional file 1function annotations for the genes of the two DNBs. The first DNB contains 95 genes, but only 85 genes can be annotated by DAVID online tool. The second DNB contains 96 genes, but only 80 genes can be annotated by DAVID online tool  Click here for file
Genes (61): AGTR1, ANKRD46, ASS1, ATP5PB, BARX2, BCL3, BDH2, C2CD2L, CALR3, CD200R1, CLDN14, COL28A1, CUL3, DNM3, DUS2, EGLN2, EIF6, EPCAM, FASN, GARNL3, GLYCTK, GOLGB1, HABP4, HDAC10, HDX, HJV, HOXB9, INTS3, KAZALD1, KCNB1, KCNC4, KIR3DL2, LONRF2, LST1, MED4, MYBL2, MYSM1, NOD1, NUAK1, PLEKHO1, PMS2, POP4, PSMD11, PTH2R, PYGO1, RAB3B, RAP2C, REXO4, SAR1A, SIRT6, SOX17, TCEAL3, TINF2, TRIM24, UCN3, UNC5A, UTP15, WDR43, WNT5B, ZFAND5, ZFP2

Column: 1755-8794-6-S2-S8-S1.xls-Gene_annotations_for_DNB_2-ID
Genes (59): ABI1, AIFM3, ANGPTL6, AQP4, BIRC3, BRAP, BTBD3, BZW2, CACNA2D3, CFHR1, CHFR, COL13A1, COX4I1, DCAF10, DLG5, DLX1, DRD4, EXT1, GAD1, HIGD1A, HOXA4, KRT80, LEPROT, LIN28A, LRRC25, LRRC7, MAP3K14, MED30, MRPL57, NDRG4, NEK5, NOB1, P2RY1, PAM16, PLAG1, PLXNB1, PMS1, PRAMEF12, PRTG, PUF60, RBBP4, RBM17, RDH11, RND1, RUNDC3A, SCUBE2, SF1, SGK3, SH3GL1, SKA1, SLC17A1, SYCP2, TARS3, TCP11L2, TIMM50, TTC33, TTLL12, UNC5C, ZNF18
